Source: Rummagene, which extracts columns of genes from supplementary tables. Genes are given as human symbols even where the study used another organism, and not in the table's order.

Genes (11): GAPDH TLR1 TLR10 TLR2 TLR3 TLR4 TLR5 TLR6 TLR7 TLR8 TLR9
Column: pone.0038890.pdf-1-Unnamed_0

Paper: PMC3398009
